Paper: PMC6757259
Source: Rummagene, which extracts columns of genes from supplementary tables. Genes are given as human symbols even where the study used another organism, and not in the table's order.

Column: MSB-15-e8871-s012.xlsx-D-gene_id
Caption: Source Data for Figure 2  Click here for additional data file
Genes (1690): POTEJ GARIN1B EYA1 ATAD3A RFPL1 SH3BGRL2 ZIC1 BMP8A MGAM SLC9B1 CD1A OR1D5 B4GALT5 IFITM3 CHM ACTN2 OR2B6 KIF4A VDAC3 MT1B AADAC SEC14L6 ZDHHC2 MAPK9 TMT1B STK4 CYP1A2 CUL4A TNFRSF10B TRIM64B TAS2R39 PBX3 DDX53 RNF150 CXCL5 TRIM74 ZNF343 CREB1 SMAP2 POU5F1 MSI1 CA5B RAB6C ELF2 OSBPL3 PROKR1 CLEC10A EIF5A DDX50 MMP8 CYP2A7 CRYGD RPL26 ZXDA CSH1 ZNF264 SFT2D2 DPY19L2 FPR2 ELF4 PABPC1 ACOT2 PAPSS2 FAM133B PLXNA4 FGF20 PRKCB TFCP2 KRTAP4-11 KLK3 OR10H3 HLA-DOA PABIR2 TLE4 GBP7 CLCA1 ALOX12 CSNK1A1L FAM24B CERS6 PSMB9 PRR23A OR2A7 SIGLEC10 AADACL2 ARL17B INTS6 UGT2A3 HOXD13 MX1 BTN2A2 PAGE2B LGALS13 GOLGA8J CXCR2 NUDT11 ALDOA ABCA9 KRT6C LIN28A PCDHB2 OR10H4 FCGR2B NR2F1 MCUB CEACAM3 CORO1A TAS2R31 YWHAQ TAGLN2 MAOB ZNF836 NR4A2 MAGEA4 RAB3B FAHD2A KLK2 GRM7 PF4V1 SPIN2A CCNA1 DDX60 OR2L2 H2AZ1 BIRC3 UGT3A2 CPA1 H2BC21 TFAP2B EYA3 MBNL2 IL36G FMO1 LILRB1 MTARC1 COL6A6 LGALS9B ZFP1 RASSF4 ADGRE2 ZNF430 JRKL SEPTIN10 YPEL2 GPR42 ZNF630 OR1J1 PPP2R5B FCGR2A BHMT2 TEC ATP13A5 DDX39B CYP1A1 SPANXA1 MTMR6 ZNF133 UBE2D1 CAPN11 DPEP2 FBP2 KRTAP3-3 MNDA FOS GOLGA8R LHCGR UGT2B15 PGAM1 ZNF440 HOXD8 ZNF226 SDR9C7 OR2A4 KCNA5 SAMD9L OR7A10 CKMT2 ASGR1 MBD3L5 TUBA3D PCDHB12 HNRNPH3 GABRR2 AMMECR1 KCNA6 EBF1 OR1L6 YPEL4 OR3A3 CSNK1D CTXN2 TUBB4A OR8B8 RFPL4A CNTN4 FGF12 FCRL2 OR5T3 SAR1B OR4M2B HERC6 EPX FTL FOLH1 NOMO3 MYL1 HOXA13 PIWIL3 RUNX3 CCDC74B SLC6A13 TCF7L1 FAM133A CYP11B2 GNB3 HLA-DQA2 CYP2C18 TCAF1 UTP14C AIF1 ALDH1B1 HTR3E IFI44L ACSM2A CA5A TSPAN5 MYL3 CLDN17 TSPYL1 ZNF841 CDH6 ZNF805 HBB TSPYL6 KCNIP3 SNX12 CYP11B1 STEAP1B UGT2B11 SAR1A TARS1 OR2T34 PPP2R2B KRT38 EDDM3A PPM1M ZNF680 GOLGA6A ZSCAN5A CYB5R3 OR6B2 CTAG1B LIPJ FBXW11 EDDM3B AKR7A2 MAGEA3 GLB1L2 OR6C70 TMED3 ZNF396 SLC25A51 SIGLEC7 PSMB8 ORM1 PROKR2 KCNAB3 TUBB2A KCTD10 ATP1A4 OR52K2 SERINC1 ZNF676 PGM1 ITGAD SPANXN1 HSPA1B OR7G1 BTNL8 KRT76 OR1L4 RDH12 PCYT1A NPIPB4 SLC9B2 STAT5B HBG2 TPSB2 TCEAL4 PSG8 DYNC1LI1 NPIPB8 EML5 ZFHX3 TAAR8 BIRC2 BHMT SERPINB9 MAGEB2 FGF14 ATAD3B PNMA1 PABPC5 HIGD2A CKM POU4F1 RFX7 ZNF540 RRAGA CHKB OR2AJ1 ARR3 APOBEC3F TRIM6 CT45A5 PDHA1 GPHRB TMOD3 SP140 H2AZ2 GTF2H2C CCL8 OR52N5 MAGEB10 ANKRD18B ATF1 CDH12 RPL10L RANBP10 ATP6V1E1 FOXR1 POTEM SCN2A DUSP6 GRIA1 MEGF11 SPIN2B USP17L19 ZNF284 CRELD1 MEGF10 DYNLT3 SLC35G5 TRIM11 OR56A1 ZNF737 TLE2 H3-5 PRB4 OR7A17 RPL26L1 VN1R4 CYP4F3 PPP2R2A TPD52 NAALAD2 CST1 SRSF10 ZNF713 NUTM2G PMP2 UCHL3 GALNTL6 REG1A RGPD1 DDX60L TSPAN14 UGT3A1 PAPOLA RAB40B WDR5B ERVV-2 RNASE2 HOXD3 CYP2A6 TRAM2 OPCML AURKC FAM90A26 OR5D16 MYH7 SPAG11B HSD17B13 FSHR RORA ZKSCAN3 OR4N4 TSSK1B LGALS16 SLC17A3 NBPF4 DUSP4 NR4A3 CLEC18C TMBIM1 MOGAT2 KRTAP10-1 ZNF24 OR6C74 IL36A HS6ST2 RAB1A EBF3 IFITM2 EML6 CPA4 ZNF225 TBX19 UGT2B28 CD33 IFNL2 FAM120C MAGT1 LEFTY2 GABRG1 YIPF7 AKR1C1 RHD TLE3 GOLGA8H EOLA2 HLA-C ALG10B RNF34 ZNF354B DDX21 BARHL1 TCF7L2 XCL1 ZNF790 SLC22A5 TAS2R7 RDH11 HSD17B11 SEC23B NCBP2L TUBG2 OR52E6 DOCK2 SPATA6L PPM1H KRT27 MYH2 RNF133 CLCA4 CUL4B CLEC18B ZNF546 ZNF99 ZNF33A TPSAB1 CASP4 POU4F3 DPEP3 TMT1A ZNF300 SPATA6 ANKRD30A VN1R1 VDAC2 OR2V1 SNX3 RAB22A LEF1 CNGA2 CORO6 RTN4 PLSCR1 ARF4 BTN3A2 RABL2A ZNF799 PRB1 LDHAL6B HOXB13 KLHL9 AKR1B15 SOX6 DDI1 RTP2 SIK2 ZNF484 ROPN1B ANP32B OR10H5 LGALS7 ZNF557 ZNF443 TAS2R43 MT2A KRTAP10-9 SLC22A25 CTXN3 ATXN3L LYZL1 OR2H1 HCRTR2 CYP4Z1 MMP3 ARSL MAFF ZNF41 OR6C6 AKR7A3 SAMD9 USP26 LCE3E RGPD3 TAFA4 GSPT2 PITX3 R3HDM2 CYP2C9 HOXA10 PTTG2 ARHGAP24 DUOX1 RORB PIM3 DDX19A DCAF12L2 ZFP69B H3C14 H3-3B FABP3 IGLL1 OR6C2 POTEG SEC61A1 OR7C2 FAM209A ITLN2 EEF1A1 CYP2C19 KRT13 OR1E1 TAAR6 OR8J1 SLC35F2 IGFL2 TUBA3E HBG1 H2BC15 LIN28B AQP2 FAM120A OBP2B ARPP21 HLA-B MICB OR3A2 DDX19B FABP4 SLC5A4 RPL10 IFIT2 ZNF679 TCAF2 EIF5AL1 MBNL3 FOSL1 PLSCR2 CHML MAPKAPK2 SLC38A2 CFC1B FAM86B2 MRFAP1L1 ALDH2 CBR3 DGCR6L WBP2 TBXT EYA4 ZNF573 GBP4 NAT2 CCR2 OR2T33 TBC1D28 MKRN1 GARIN3 ZDHHC20 OR5K2 TF CBX4 TCF4 NDST3 YPEL3 CACNA1E APOL2 IFI27 TOR1A CA13 SLC36A1 DDI2 GPX3 FGR ABHD12 PCNX2 HNRNPH1 CYB5R1 ARMC10 PDK4 PAPOLB ROPN1 RCBTB1 PRKACG SLC4A8 UGT2A1 CTSV KRT37 ARHGAP10 DLX1 ZNF705D IFIT1B ANP32D ZNF232 BCL7A TKTL1 PCDHB4 DNAJC15 ARFGEF1 OR51A2 CBLL2 NIPSNAP3A KRTAP12-1 OR2J2 ZNF728 POU5F1B PDHA2 SEC23A GSTM4 SLC25A13 RFPL3 ARF5 RAB40AL GLUD2 MYL12A SERINC3 CCDC74A HLA-DQB2 ACTG1 VCX PPM1J HEY2 SLC25A12 TNFRSF10A OR6N1 KCNH5 DHRS9 ABRAXAS2 LCK KRT6B DOCK1 DLC1 OR2M3 TAF7 PPP2R2D FEZ2 CXCL3 NIPSNAP3B TRIM49C CERS5 FABP5 ZYG11A KRTAP12-3 SIRPG FKBP1C OR10H1 NPIPB6 DLX5 ARFGEF2 COL6A5 OR7C1 DPYSL3 SLC9A6 SNX17 OR51E1 SLC52A1 LHFPL6 USP17L18 SIRPB1 THBS2 ARRB1 OR2A14 LHFPL1 C2CD4B TAGLN TUBB3 MAGEB18 HTR3D CEPT1 CCNG2 CSNK2A2 CHIC1 MYL4 TFCP2L1 ZNF514 CHP2 SNRPN MRGPRX4 TFDP3 USP17L22 ZNF726 PSG11 TSPAN7 TRIM5 CHST6 MYL6 ENTPD5 TIGD2 CCZ1B RAB38 TFDP1 OR1E2 NFIB B4GALT6 FOLR2 RBFOX3 ALOX15 SOX3 ZNF385D HOXD10 PZP FPR3 RGS20 RSPH10B MAGEA1 USP17L21 NKAPL CD1E SERPINB3 OCM2 TCF12 SIK1 MTMR7 CKB SLC35G3 PCYT1B LCE1B TUBB2B MAST4 PCNX1 RNF113B OR8B12 CLCNKB CPEB3 HNRNPA1L2 CDK11A USP17L17 ABCB1 OR2J1 AQP12A RHCE RAET1L STAT5A C4A TSSK2 NFIA KRT25 FOXD4L4 SLC25A52 TLL2 DLX4 ACTB GK NUAK2 CCL7 FABP12 PTTG1 ARHGAP44 SLC12A5 SOX2 SMN1 RAB41 OR2T3 OR52I2 LGALS9C SCGB1D1 CPEB2 DYRK3 KRTAP9-9 CCL13 ITK KDM4D H2AC25 KPNA6 ZNF875 CELA3A MMP27 RAB3D OR5D18 CAMK2G OR9Q2 COX7B2 HCAR3 RAB31 FTHL17 PRKACA RPL36A TMEM132D CD1B OR2T12 CAMK2B ZNF561 PPIAL4G HLA-DQB1 KRT15 OR2F2 TMEM132C RAB3A ADAM12 TUBA1C APOL4 ZNF134 SORCS1 ALPP BTNL3 MAPK12 SLC2A5 NUTM2E CEACAM6 ALDOC USP32 GARIN1A VCX3B OR1L8 ZNF12 TRIM17 YPEL1 HSD3B1 MAPK8 CCNA2 SLC17A2 ZYG11B OR10A2 ZBED11 RAB40C PRKCA SLC9A7 KRTAP13-2 ZNG1E RAB8B ATP4A RGPD2 OR5K4 LEFTY1 EIF2S3 PABPC3 GOLGA6D ERVV-1 KCNA2 OR14A2 PLA2G3 POTEE PITX1 SLC7A8 ATP1A3 OR56A4 HTRA1 FGF16 OR4X2 ACTN1 SPTLC3 PIWIL1 CA2 MEF2A GRIA2 SLC5A1 GP2 KDM4E SRC REG3A CAPN1 PGK2 H2BC13 MYH6 S100A7 KRT33B TAS2R13 CRISP3 PCDHB11 ANKRD18A OR51D1 MX2 H1-4 LMO3 DGCR6 ZNF337 KRT3 KRTAP10-11 ABCA10 APOL3 NUAK1 SEC14L4 EBF4 CRP HNRNPA1 CYP4F2 IGFL3 CEACAM8 ZNF705B ADCY6 ZNF610 RAB5B CAMK2N1 KCNA4 KCNH1 DCAF4L2 PLXNA2 UCHL1 GZMH GSTO1 TBC1D26 TRAPPC3 SPTAN1 CRYBA2 PGPEP1 AIF1L RBMS3 LMO1 SERPINA7 DBI HERC5 TRAPPC2 ULBP2 RAB11B APCS FRAT2 SAA1 CTRB1 OR2A2 OR6K6 LDHAL6A SLC2A7 FN3K HOXC8 CAB39 GSPT1 TAS2R9 ZNF100 ZNF587 CDK11B RNF113A UMOD ATP1A2 GGT1 CLDN4 AOC2 MYL6B ALG10 SOX5 GTF2IRD2B HLA-DRB5 BATF DPYSL2 C1QTNF9 FAM47B C2CD4A SERPINB4 AWAT1 NTM HOXA11 ZNG1C HS6ST3 CNGA4 CAMK2N2 ZNF254 EPHB3 YY2 RUNX1 ELAVL4 OR5P3 FRG2 OR2T2 ARSD USP18 HEY1 OR10J1 MZT2A BTRC SLC6A12 GRM5 ZNF66 HBD GPX6 CDH3 BOD1L2 UBE2D2 AWAT2 RABL2B TUSC3 PRR23B RTP1 DUSP1 KRT73 KRT33A SCN8A PDE6C ZFP69 PHKA1 ITGAX TAOK1 NUTM2B PDE6A SLC52A2 OR4A5 ARL17A DYRK2 PAPSS1 MKRN3 PDE8B USP45 UTP14A RNASE7 KRTAP10-12 WBP2NL CA1 A2M ZNF562 PGA3 ZNF615 ZNF419 KCNIP2 NXPE1 SLFN13 IQCF3 DPP4 BMP8B OR6C1 ALPG EIF2S3B ZFHX4 CXCL2 KPNA5 OR4C13 NBPF6 GNB2 PGLYRP3 DUOX2 SLC28A1 SLC4A10 TNFAIP1 CSNK2A1 CXCL6 ATL1 ENTPD6 MPO RBMX GLUD1 ZNF732 RANBP9 HOXB9 CNTNAP3B RASSF6 RNF175 RAB25 IGLL5 OR4X1 CNTN3 SLC36A2 ATXN3 PGA4 CCNG1 ADGRE5 TMED7 LILRB2 NCBP2 GRIA4 MT1M FFAR3 RCBTB2 FAM90A1 LRCH3 BEX3 YIPF5 ADH1A METTL2B OR2H2 C4B MZT2B ZNF324B OR4M1 GSTA1 BNIP3L ZNF350 HNRNPH2 KBTBD7 ST6GALNAC4 OXCT2 TRAM1L1 HLA-DRB1 GSTO2 SLC35F1 XCL2 RNF149 CCR5 TFAP2C CSNK1E PIM1 FOXD4 PGK1 PLAAT3 GBP1 OR10K1 EPHB4 NAA11 ZNF772 MAGOH YY1 OR4C46 FMO2 RPRD1B LHFPL4 ATL3 PLAAT2 ZNF417 CFC1 PCED1A SLC2A14 ZXDB HMGN2 KRTAP4-8 NUTM2F ABCB4 REG3G GK2 FKBP1A MAN1C1 MSI2 AQP6 RBMXL1 HS3ST3B1 GRM1 OR2L5 PDK1 SMAP1 HCRTR1 PSG2 SLC9A9 FBP1 SLC12A4 HSD3B2 MAGOHB HS3ST3A1 CKMT1A MAOA GSTM1 TAF7L H2AC20 MAGEA6 LRCH1 FAM153A PBX1 NKX2-4 KRTAP10-5 MAPK10 RBAK ZNF600 ZIM3 EPC2 DHRS4 MEF2C DSC3 MAN1A1 SOX1 GLRA1 ONECUT2 FRAT1 DNAJB7 CLDN8 CRELD2 OR52N4 TAFA2 KRT14 APOL1 NXPE2 CDH19 PABPC4 RPL36AL AKIRIN1 CLDN22 ZNF273 RLN1 STARD13 TKTL2 CRYGB VNN1 HOXB3 CYP4A11 AADACL3 ELAVL2 COX7B ABCA6 BARHL2 RFX5 BCL7C CARD18 OR2T35 IFT70B PYHIN1 PYCR1 AMMECR1L THBS1 CELA3B RBMS2 ABHD12B RTL8C ZNF891 ACBD7 UCP2 GARIN4 NDFIP1 SLFN12 MIA2 TRAPPC2B OR4D9 AADACL4 CBLL1 LGALS7B OR5K3 TPPP2 MCU MAPKAPK3 RTN3 PRG3 OR14K1 OXCT1 ZNF480 DDX39A PSG1 OR52K1 CPEB4 CAB39L USP16 DHFR LCE3D DSC2 PF4 HOXC12 SP100 KRTAP3-2 ARHGAP22 MYL12B ZNF558 APOBEC3D CRISP2 ATP5MGL TOR1B ATP5MG USP17L13 FGF9 HSPA1A DOK5 SCN3A OR52E8 DCAF4L1 PROCA1 ZNF141 IPO5 ZNF613 GGTLC2 TRIM73 OR4K5 RAB32 PGPEP1L RUMY2 SULT1A1 CXCR1 FAP SERPINB8 PCMTD1 DHRS4L2 ZNF160 FOLR3 SEC61A2 PLXNA1 SPTA1 ZNF324 SLC22A4 ZNF729 FABP7 BTK CDKL4 ZIC3 APH1B OR10K2 OR1L1 CALML5 CYP4X1 FAM86B1 MOAP1 CKMT1B LTF TCEAL2 ABRAXAS1 DCAF12L1 IFI44 FAM24A ARL8B SIGLEC11 NKX2-1 OR4N5 CSH2 SH3RF1 KRABD5 LRRC37A GSTA2 RAB5C PGAM4 CBR1 MRFAP1 OR10A5 OR2B2 DNAJC19 FCRL1 SLC9A2 WNT5B CTRB2 USP29 KRT71 ITGA8 KBTBD6 CLDN24 BEX5 SIGLEC6 OR1J4 OR4A16 NKAP HNRNPA3 ADCY5 GRM8 CST4 CYP4A22 CLDN3 CCL11 ARMCX3 HLA-G RNF121 UCP3 ZNF432 TRAM1 PRH1 FOXD4L1 CSTF2 ZNF665 SULT1A2 GABRR1 MTARC2 S100A7A SH3BGRL3 SAA2 ATP6V1G1 PITX2 SLC25A2 CCZ1 DUSP18 SH3RF2 SLC71A1 PRH2 AQP12B HMGB1 SPTLC2 ZNF69 NDFIP2 SDC2 RTL8A CTAGE1 HCAR2 DCAF8L2 CHPT1 RGS17 HLA-DPA1 IFNL3 OR2L13 DPY19L1 SFTPA1 ITPR1 RNASE3 PCDHB8 SPANXB1 MAPK13 DUSP7 OR1A1 ENO2 SPRR1A RPRD1A PACSIN1 RBFOX1 ITIH3 PCED1B PGLYRP4 OR6C68 CEACAM4 USP6 OR10J5 CACNA1A OSBPL6 CLEC4C FAM47A HTRA4 SLC25A15 FRG2B RNASE8 CHKA CTAG2 GABRG2 BNIP3 CHIC2 DYNLT1 RNF148 CSTF2T MBD3L4 H2BC18 EEF1A2 KIF4B TAF4 PCMTD2 PACSIN2 HNRNPCL1 CNTNAP3 SLC28A2 SLC38A4 ANKRD30B RRAGB CRYBA4 PRSS3 SLC7A10 LIPF STK3 OR6B3 ZNF385B TMOD2 PPP2R5D CASP5 ITIH1 H2AX KLKB1 KLHL13 IFT70A SRSF12 CHST5 MT1G APH1A MICA ADAM19 PDE8A LCN1 ZKSCAN4 WDR5 RAB1B TAS2R40 HNRNPC SMN2 CDKL1 ZNF773 CRMP1 CDH13 FEZ1 ZNF461 F11 DHFR2 OR2V2 MBNL1 POTEI NFIX ZBED8L TARS3 MRGPRX3 FAHD2B MAFK CLCNKA RDH16 SNX31 CSNK1A1 HLA-A ONECUT1 KRT16 KRTAP10-3 GALNT10 RAB40A UGT2B17 HOXD11 GYPB SLA FCN2 CPA5 GRIA3 KRTAP13-1 GPHRA AKR1B10 MAST2 UBP1 SEPTIN14 GBP3 FAM209B CLK1 OR8J3 ADH1B ABCA8 OR7G2 OR5T1 RLN2 R3HDM1 CYP2J2 UBQLN1 CCT6A NAT1 ACSM2B RFPL4AL1 PCDHB13 CLK4 HMGN4 YWHAZ ST6GALNAC5 ZNF611 SLFN12L CTSL CLEC4A SFT2D1 TFAP2D SCGB1D2 LRRC37A2 SLFN11 GLB1L3 RSPH10B2 PAGE5 HCK DNAJB6 CBX7 ZNF234 OR4D11 LHFPL3 SLC35D2 FN3KRP GTF2H2 SNRPB TLK1 BATF3 STEAP1 PABPC4L GTF2IRD2 IQCF5 ZNF354A SLC35D1 KRTAP1-1 DUSP21 TLL1 ITGAV DYNC1LI2 CHP1 NR2F2 FNDC3A CDKN2B SLC22A2 ARL8A GOLGA8O CD209 ATP6V1E2 PRSS1 LYZL2 SPAG11A IFI27L1 OR2F1 BTBD6 OR1A2 PRG2 AKIRIN2 NAA10 ITPR2 CD1D WFDC10A ELAVL1 ENO3 OCM ZNF33B TAOK3 TAF4B KRTAP9-6 RAB6A CALML3 METTL2A LCE1C MGAM2 BTBD3 FOXR2 PYCR2 TCEAL3 SLC9A4 SPRR1B DDX43 BOD1 TPPP ARHGAP17 OR5K1 NUDT10 WFDC10B VNN2 RNF128 SLA2 SERPINA9 OR51A4 OR4K15 NDST4 RGPD4 TLK2 NPIPB5 ITLN1 PHKA2 POTEF TPD52L2 TUBA1B GZMB ATP13A4 AOC3 DOK6 HIGD2B SFTPA2 GYPE SORCS3 EOLA1 FAIM2 SDC1 ZFP30 ZNF716 H1-2 KRTAP1-3 TRAPPC3L OR13C4 SPANXN5 ATP6V1G3 ZNF10 PABIR1 TLE1 PGM5 UBQLN2 TPPP3 ACOT1 HMGB2 SLC22A9 BTN2A1 CCT6B BTN3A1 RANBP6 FCN1 OR1D2 RUMY1 OR52I1 SIGLEC9 OR13C3 TSPAN6 WNT5A TRIM64C OR9Q1 SLC22A1 MAGEB1 HOXC10 ORM2 CDH1 KCNAB1 MYH1 REG1B CPA2 TRIM49 HLA-DQA1 DUSP5 PSMB6 FOXD4L5 PSMB5 IFIT3 CDKN2A OR2M5 MMP10 ARHGAP26 AURKB OR5P2 H3C13 C1QTNF9B EPC1 DCAF8L1 HNRNPF CLEC4M IFIT1 TUBG1 AKR1C2 SLC2A3 ZSCAN5C FNDC3B ZSCAN31
